Gene lists read by software from the paper's tables and supplementary files (Rummagene). Names were converted to human gene symbols, whatever the organism studied; row order is not kept.

Genes (8): ATP5PF, F10, F2, F3, F5, F7, F8, F9
Column: animals-14-01331.nxml-Table_1-Number

Paper: PMC11083013
